Gene lists read by software from the paper's tables and supplementary files (Rummagene). Names were converted to human gene symbols, whatever the organism studied; row order is not kept.

Genes (17): ALCAM, ANPEP, CD34, CD44, CD55, CD58, CD9, ICAM1, ITGB1, LRP1, MCAM, MME, NT5E, PTPRC, TFRC, THY1, VCAM1
Column: SCI2019-3945672.nxml--Surface_markers
Caption: [57]. These differences could be due in part to differences between BM-MSC and AD-MSC (**Table 1**)  Differences in cell membrane CD expression and differentiation capacity between BM-MSC and AD-MSC. Data from [60–62]CD9CD10CD11bCD13CD29CD34CD44CD45CD49dCD54CD55CD58CD71CD73CD90CD91CD105CD106CD140CD146CD166

Paper: PMC6525815
